Paper: PMC12043684
Gene lists read by software from the paper's tables and supplementary files (Rummagene). Names were converted to human gene symbols, whatever the organism studied; row order is not kept.

Column: frtra-04-1576549.nxml-Table_1-Gene
Genes (8): CD46, CD47, CD55, CD59, HMOX1, PROCR, THBD, TNFAIP3
